Paper: PMC13581077
Gene lists read by software from the paper's tables and supplementary files (Rummagene). Names were converted to human gene symbols, whatever the organism studied; row order is not kept.

Column: v1.xml-Table_1-Index
Genes (5): FN1, MMP2, MMP9, TNC, YAP1

Column: CJP2-12-e70095-s001.docx-2-Indicator
Genes (5): COL1A1, FN1, MMP2, MMP9, TNC
